Source: Rummagene, which extracts columns of genes from supplementary tables. Genes are given as human symbols even where the study used another organism, and not in the table's order.

Genes (125): AARSD1, ABHD16A, ACHE, ADPRM, AMOTL1, ANAPC1, ANKRD22, APOBEC2, ARK2N, ARL1, ARX, ASB15, ASF1A, ASXL1, ATP2B2, ATXN1, BCL2, BEND7, C1orf198, C5orf22, CA4, CAMK2A, CCND1, CELSR2, CEP126, CHERP, CHTOP, CPEB3, CSNK2A2, DHRS7B, DNM1L, DUSP10, DZIP3, EEF1E1, EIF3B, ENDOD1, ERMP1, EYA4, FUZ, GABARAPL1, GADL1, GAS6, GSTA4, HAGHL, HBP1, HDAC4, HERC1, HHATL, HS3ST5, HSF2, HSPA2, HSPA5, HYCC1, ID4, IMMP1L, IRAK2, ITGB6, KCNA7, KLHL21, KLHL29, KLHL31, KRTAP4-7, LDHC, LRRC39, LZTS1, MAP1LC3B, MAP2K3, MCFD2, MITF, MOAP1, MT1F, MT1X, MT2A, MTPAP, MXI1, MYADM, N4BP2L1, NAA40, NARS1, NRAS, NTPCR, PACSIN3, PCYOX1, PGM5, PHF1, PMP22, POLR1D, PRKAB1, PSMG2, QSOX1, RAB7A, RCHY1, RGS10, RHOQ, RPL36AL, RRP36, SEMA3C, SGK1, SH3BP5, SIMC1, SMYD1, SNAI3, SPSB3, SPX, SQSTM1, SSPN, STT3B, SYNGR2, SYNJ2BP, TAF1D, THRSP, TMEM182, TMT1A, TOM1, TP53, TRIM28, TSC22D3, TSEN34, TXNIP, TYSND1, UCP3, UPF1, USP10, USP14, ZC3H12C
Column: pone.0006518.s007.xls-Sheet1-Unnamed_1
Caption: D. Only 155 probes were altered by 48 H but not at 14 D (**Table S2**)  Genes altered by 48H but not following 14D of immobilization.(0.04 MB XLS)  Click here for additional data file

Genes (97): AK1, ATP5F1A, ATP5F1B, ATP5F1C, ATP5F1D, ATP5F1E, ATP5MC1, ATP5MC2, ATP5MC3, ATP5ME, ATP5MG, ATP5PB, ATP5PD, ATP5PF, ATP5PO, ATPAF1, CKMT2, COQ10A, COQ2, COQ3, COQ5, COQ6, COQ9, COX10, COX11, COX4I1, COX5A, COX5B, COX6A2, COX6B1, COX6C, COX7A1, COX7A2, COX7A2L, COX7B, COX7C, COX8A, COXFA4, CYB561, CYC1, CYCS, ETFA, ETFB, ETFDH, FAM120A, FDX1, HCCS, ISCA1, MIPEP, NDUFA1, NDUFA11, NDUFA12, NDUFA13, NDUFA2, NDUFA3, NDUFA6, NDUFA7, NDUFA8, NDUFA9, NDUFAB1, NDUFB1, NDUFB10, NDUFB11, NDUFB2, NDUFB3, NDUFB5, NDUFB6, NDUFB7, NDUFB8, NDUFB9, NDUFC1, NDUFC2, NDUFS1, NDUFS2, NDUFS3, NDUFS4, NDUFS6, NDUFS7, NDUFS8, NDUFV1, NDUFV2, NDUFV3, NQO1, NQO2, OXA1L, OXNAD1, PDSS1, SDHA, SDHB, SDHC, SDHD, UQCR10, UQCRB, UQCRC1, UQCRC2, UQCRFS1, UQCRH
Column: pone.0006518.s006.xls-Ox_Phos-Unnamed_1
Caption: a trend test to identify atrophy-associated genes. Table 2 describes the micro-array analyses and **Table S1**  Complete list of significantly altered genes from all analyses, organized by gene category.(1.05 MB XLS)  Click here for additional data file

Genes (17): ACAT1, ACO2, CS, DHRS7B, DLAT, FH, GPD2, IDH1, IDH2, IDH3A, IDH3B, MDH1, MDH2, OXNAD1, SIRAL1, SUCLA2, SUCLG1
Column: pone.0006518.s006.xls-TCA-Unnamed_1

Genes (72): AFG3L2, AKAP1, AUH, BCL2, CHCHD3, CHCHD4, CISD1, CLPP, DECR1, DLD, DNAJC19, ENDOG, EXOG, GFM2, GOT2, GRPEL1, IMMP1L, IMMT, KGD4, LRPPRC, MFN2, MRPL1, MRPL11, MRPL12, MRPL13, MRPL15, MRPL16, MRPL18, MRPL2, MRPL21, MRPL23, MRPL27, MRPL33, MRPL34, MRPL35, MRPL36, MRPL37, MRPL4, MRPL41, MRPL47, MRPL48, MRPL49, MRPL51, MRPS12, MRPS15, MRPS17, MRPS18A, MRPS18B, MRPS22, MRPS24, MRPS25, MRPS27, MRPS28, MRPS30, MRPS33, MRPS35, MRPS6, MRPS7, MRPS9, MTERF2, MTFP1, MTIF2, MTPAP, OPA1, PPIF, PPP1CC, RTN4IP1, SAMM50, SUPV3L1, TACO1, TSFM, WARS2
Column: pone.0006518.s006.xls-Mito_Reg-Unnamed_1

Genes (14): ACACB, ACADM, ACSL1, ACSS1, BDH1, ECH1, ECI1, FADS3, HADH, HADHA, HADHB, MECR, MTRF1L, PCCB
Column: pone.0006518.s006.xls-Mt_FA_Metab-Unnamed_1

Genes (19): ABHD10, AK3, ALAS1, ALDH2, ALDH6A1, ARG2, CRLS1, ETNPPL, HIBADH, HMGCL, LIAS, MAOA, MAOB, MMUT, NLN, OAT, OAZ1, TSPO, TST
Column: pone.0006518.s006.xls-Mito-Metab-Unnamed_1

Genes (25): ABCF2, CLIC4, MPC2, MRS2, MTX2, SFXN4, SLC25A11, SLC25A12, SLC25A3, SLC25A30, SLC25A4, SLC25A42, SLC25A44, SLC41A1, TIMM17A, TIMM22, TIMM23, TIMM44, TIMM50, TIMM8A, TOMM40L, UCP3, VDAC1, VDAC2, VDAC3
Column: pone.0006518.s006.xls-Mito-Chan-Unnamed_1

Genes (7): ACAA1, ACOT11, ECI2, FABP3, PLCB1, PNPLA2, PNPLA4
Column: pone.0006518.s006.xls-FA_Metab-Unnamed_1

Genes (27): ALDOA, DCXR, ENO3, FBP2, GPD1, GPD1L, GPI, HK2, KHK, LDHA, LDHB, LDHC, PDHA1, PDHB, PDHX, PDK2, PFKFB2, PFKFB3, PFKP, PGAM2, PGK1, PHKA1, PHPT1, PKLR, PKM, PYGM, TPI1
Column: pone.0006518.s006.xls-Glycolysis-Unnamed_1

Genes (100): ADGRG5, ADGRV1, ADRM1, AGTR1, CD109, CD151, CD44, CD47, CD59, CD81, CD9, CD99, CELSR2, CHRNA1, CHRNA10, CHRNB1, CHRND, CNTN1, CTXN3, DDR1, EFNB3, EGFR, F11R, FCGR2B, FXYD5, GABRB2, GHR, GPR157, GPR26, HLA-A, HLA-B, HLA-C, HLA-DRA, HLA-F, HLA-G, IFNGR1, IL10RB, IL11RA, IL17RC, IL1R1, IL6R, IQGAP1, IRF7, ITFG1, ITGA9, ITGAE, ITGB1, ITGB1BP2, ITGB2, ITGB3BP, ITGB5, ITGB6, ITPR1, KCNA7, LDLR, LIFR, LIN7A, LRP10, LRP11, MMD, MMP14, MUC17, MUC4, MYADM, NCR2, NISCH, NKTR, NRXN3, OPN3, OR10A3, OR2F1, PAQR4, PAQR9, PGRMC1, PGRMC2, PILRB, PLN, PMP22, PPFIBP1, RET, ROBO1, RP9, SCARB2, SCARF2, SEC14L1, SLC40A1, SRD5A3, STIM2, STT3B, SUCNR1, SYNGR1, SYNJ1, TACSTD2, TGFBR1, TIE1, TMEFF2, TSPAN3, TSPAN4, TSPAN8, VLDLR
Column: pone.0006518.s006.xls-Receptors-Unnamed_1

Genes (459): AAK1, ABI1, ABI3BP, AEBP2, AFDN, AHI1, AKAP11, AKAP12, AKTIP, ALPK3, ANKRD1, ANP32B, ANXA11, ANXA2, ANXA7, APCDD1, APIP, APPL1, ARAF, ARFGEF1, ARHGAP12, ARHGAP17, ARHGAP26, ARHGAP28, ARHGAP35, ARHGEF6, ARL6IP4, ARMCX2, ARNT, ARPP19, ARX, ASF1A, ASXL1, ATF4, ATF7, ATF7IP, ATL2, ATP5MK, ATXN1, AVEN, BACH2, BHLHE41, BIN1, BLCAP, BLZF1, BNIP3L, BPTF, BRD7, BRPF3, BTG1, CALM1, CALML4, CAMK2A, CAMTA1, CAPRIN1, CAPRIN2, CASP8AP2, CAVIN1, CBFB, CCN5, CCNB1, CCNB1IP1, CCNC, CCND1, CCNDBP1, CCNF, CCNG1, CCNG2, CCNL1, CCNL2, CCPG1, CDC42EP3, CDC42EP4, CDK16, CDK5RAP2, CDK5RAP3, CDK6, CDKN2B, CEBPG, CIAPIN1, CIRBP, CITED4, CLK4, CLOCK, CNNM4, CNOT9, CPEB3, CREBBP, CREBZF, CREG1, CRELD1, CSNK2A2, CTDNEP1, CUL7, CXXC1, CYFIP1, CYLD, DAB2, DCUN1D1, DCUN1D4, DCUN1D5, DGKZ, DLG5, DNAJC27, DOCK7, DOK5, DOK7, DPF2, DRG2, DUSP10, DUSP22, DUSP28, EBAG9, EDF1, EPC1, EPS8, ERBB3, ERBIN, ERG, ERRFI1, ESD, ESR1, ESRRA, EYA4, FAF1, FASTK, FASTKD1, FASTKD2, FASTKD4, FASTKD5, FAT4, FEM1B, FLT1, FLYWCH1, FMNL2, FNTB, FOXP1, FRAT1, FRAT2, GABARAPL1, GADD45A, GATA6, GDI2, GIGYF2, GNA11, GNAI1, GNB1, GNG5, GPAA1, GRIP2, HACD1, HACD3, HBP1, HDAC4, HDDC2, HECA, HEXIM1, HEY2, HIPK2, HMBOX1, HOMER2, HOXA10, HOXA5, HOXB2, HOXD10, HSF2, HTATIP2, HTATSF1, ID1, ID4, IFRD2, IFT38, ING3, IP6K2, IPO9, IRAK2, JMJD1C, JMJD6, JMY, JUN, JUND, KALRN, KAT2A, KAT6B, KDM3B, KDM7A, KLF6, KLK15, KMT2C, KMT5B, KRAS, LANCL2, LATS2, LEMD3, LMO1, LMO7, LRRC39, LRRFIP1, LRRFIP2, LSG1, LTBP4, LZTS1, MALT1, MAP2K3, MAP3K1, MAP3K20, MAP3K7, MAP4K4, MAPK1, MAPKAPK2, MAPKAPK3, MAVS, MCRS1, MED26, MEF2A, MEF2C, MEGF10, MESP2, MEST, MET, MIB1, MITF, MLF1, MLH1, MLX, MLXIPL, MOAP1, MPP1, MRAS, MXD4, MXI1, MYBBP1A, MYC, MYCBP, MZF1, NAMPT, NCOA1, NCOR2, NDFIP2, NDRG2, NEO1, NFATC2IP, NFATC3, NFE2L2, NFKBIA, NFYC, NHLH2, NIPSNAP2, NONO, NOS1, NPHP3, NR2C1, NR4A1, NRAS, NRG2, NUAK1, NUCB2, NUDT3, NUP133, NUP58, NUP62CL, OGA, OGT, OSBP, PACSIN3, PAK1, PARD3, PARP15, PAX3, PBXIP1, PCGF2, PCMTD1, PDCD4, PDCD6IP, PDE11A, PDE4A, PDE5A, PDLIM5, PDP1, PEAK1, PEBP4, PHB2, PHC3, PHF1, PHTF1, PIK3R1, PIK3R2, PIM3, PITPNC1, PLA1A, PLA2G6, PLAAT1, PLAAT3, PLCE1, PLCL2, PLPP5, PMEPA1, PMF1, PML, PNRC1, POGZ, POU2F2, PPA2, PPARA, PPARGC1A, PPFIA1, PPM1B, PPM1J, PPME1, PPP1R1A, PPP1R3A, PPP1R3C, PPP2CB, PPP2R3A, PPP2R5C, PPP2R5E, PPP3CB, PPTC7, PRDM2, PRKAA1, PRKAB1, PRKAG3, PRKAR1A, PRKCQ, PRMT2, PROX1, PRRX1, PSG1, PTMA, PTP4A1, PTP4A3, PTPA, PTPN21, PTPN3, PTPRK, PVALB, PXK, QKI, RAC2, RAD1, RAMP1, RANGAP1, RAPH1, RASA1, RASAL2, RASGRP2, RASGRP3, RASL12, RASSF3, RBBP7, RBPJ, RCBTB2, RELL1, RGS10, RGS3, RGS4, RHEB, RHOA, RHOB, RHOBTB1, RHOQ, RHOT1, RICTOR, RPA1, RRAD, RRAGD, RRAS2, RSPO3, RUNX1, RXRB, SBK1, SCYL1, SFN, SGK1, SH2B2, SH3BP5, SH3GLB1, SH3KBP1, SHC1, SIRPA, SIRT2, SIRT5, SKP1, SMAD1, SNAI3, SNX3, SON, SOX17, SOX18, SOX4, SP1, SPEG, SRC, SRF, SRPX, SSPN, SSX2IP, STAM, STAT3, STK24, STK35, STK38L, TAPT1, TBC1D1, TBC1D22A, TBK1, TBL1XR1, TEAD1, TEK, TFG, THYN1, TLE5, TLE6, TMF1, TNFAIP3, TNIK, TNKS, TOB1, TP53, TP53INP1, TP53INP2, TP63, TRADD, TRIB3, TRIM28, TRIM33, TRIM45, TRIM54, TRRAP, TSC1, TSC22D1, TSC22D3, TSHZ1, TSPYL2, TTBK2, ULBP3, USF2, VGLL2, WAPL, WNK1, WNK2, WNT9A, WSB1, WWTR1, XPO1, XPO4, YAP1, YTHDC1, ZEB1, ZFP36L2, ZMYND11, ZNF24, ZNF260, ZNF266, ZNF280C, ZNF280D, ZNF3, ZNF639, ZNRD2
Column: pone.0006518.s006.xls-TF-Sign-Unnamed_1

Genes (27): ERP44, GPX1, GPX3, GPX4, GSTA4, GSTK1, GSTM1, GSTM2, GSTT1, HMOX1, MGST2, MGST3, MSRB2, PCYOX1, PON2, PRDX1, PRDX2, PRDX5, PRDX6, QSOX1, TMX2, TMX3, TXN2, TXNIP, TXNL1, TXNL4A, TXNRD1
Column: pone.0006518.s006.xls-Ox_Stress-Unnamed_1

Genes (9): BCO2, DHRS4, DHRS7, DHRS7C, GLRX, GLRX2, GLRX5, OGFOD1, SELENOW
Column: pone.0006518.s006.xls-Redox-Unnamed_1

Genes (48): ABHD14A, ABHD4, ACHE, ACY1, ADH1B, ADK, ADSL, ADSS1, AKR1C1, AKR1C2, AKR1C3, ALDH9A1, AMPD3, AMY2B, ARV1, ATIC, BPGM, CA14, CA2, CA4, CHPT1, CSAD, CYP4V2, DBI, ECI2, ENOSF1, ERAP1, ETNK2, FAH, GALC, GCAT, GCLC, GOT1, GPT, GRHPR, HAGHL, LYPLA1, NAA40, NT5C2, NUDT9, PGM5, PLA2G15, PM20D2, PTGR1, SAT1, TALDO1, TYSND1, UGT2B28
Column: pone.0006518.s006.xls-Metab-Unnamed_1

Genes (123): APOBEC2, APOBEC3F, BCAS2, BZW2, CELF1, CELF2, CPSF1, DCP2, DCPS, DDX17, DDX46, DDX5, DEDD2, DHTKD1, DHX15, DIMT1, ESF1, EXOSC6, EXOSC7, FMR1, FXR1, GBP2, GRSF1, GTF2A2, GTF2H5, HMGN1, HNRNPC, HNRNPD, HNRNPDL, HNRNPM, HNRNPR, HNRNPU, KHDRBS3, KRR1, LSM1, LSM10, LSM5, LUC7L, LUC7L2, LUC7L3, MATR3, MED25, MED8, METTL3, MPG, NAP1L1, NIPBL, NOL3, NUDT21, PABPC3, PAIP2, PAIP2B, PAN3, PARG, PCBP2, PNN, POLR1D, POLR2E, POLR2J2, POLR3K, PRP4K, PRPF3, PRPF6, PRPF8, PTBP1, PTBP2, RALY, RAVER2, RBM12, RBM17, RBM18, RBM20, RBM24, RBM25, RBM26, RBM5, RBMX, RPP14, RTCA, RTF1, SAMD4A, SATB1, SETX, SF3A1, SF3A3, SFPQ, SLBP, SLU7, SMARCA1, SMARCA2, SMARCA4, SMARCA5, SMG1, SMYD1, SNAPC3, SNAPC5, SNRNP200, SNRNP70, SNU13, SREK1, SRRM1, SRSF11, SRSF3, SRSF4, SRSF5, SUGP1, SYNCRIP, TAF10, TAF12, TAF4, TAF9, TCEAL1, TCF12, TCF3, TCF7L2, TFCP2, TIA1, TPR, UPF1, UPF3A, UPF3B, UTP11, XRN1
Column: pone.0006518.s006.xls-RNA_Synth-Unnamed_1

Genes (67): AARSD1, ABTB1, AGO2, AGO3, EEF1A1, EEF1B2, EEF1D, EEF1E1, EEF2K, EIF1, EIF1B, EIF3A, EIF3B, EIF3F, EIF3I, EIF3J, EIF3K, EIF3L, EIF4A1, EIF4E2, EIF4EBP1, EIF4ENIF1, EIF4G2, EIF5, HIGD1A, HIGD2A, HINT1, HINT2, KLHDC9, METAP2, NARS1, NUCLEOLIN, PUM2, QRSL1, RPL10, RPL10A, RPL11, RPL12, RPL13, RPL15, RPL17, RPL21, RPL27, RPL3, RPL36AL, RPL3L, RPL5, RPL6, RPL7A, RPL8, RPL9, RPS10, RPS15A, RPS16, RPS19, RPS2, RPS27L, RPS3, RPS3A, RPS6, RPS6KA2, RPS7, RRBP1, RRP15, TARS3, TRNAU1AP, TSEN34
Column: pone.0006518.s006.xls-Prot_Synth-Unnamed_1

Genes (37): ARID4B, CALCOCO2, CHD6, CHD9, CHMP1B, CHMP2A, DNA2, DUT, ERCC1, ERCC3, H2AC6, H2AZ2, HELZ, HLTF, HMG20B, HMGB1, HMGB2, KLHDC3, LIG4, MBD6, MCM4, MCM7, MIS12, NFIB, NUMA1, PMS1, PURA, REV3L, SHPRH, TEP1, TERF2IP, TOP2B, TREX1, TREX2, XRCC4, XRCC5, XRCC6
Column: pone.0006518.s006.xls-DNA_Synth-Unnamed_1

Genes (86): AMZ1, ANAPC4, ARIH1, ATG5, CAPN2, CAPN3, CBLB, CDC26, CPD, CTSD, CTSO, DZIP3, FBXL5, FBXO11, FBXO3, FBXO30, FBXO40, FBXW4, GZMA, HAUS7, HECTD1, HERC1, HUWE1, KDM2A, MASP1, NEDD8, NRDC, OSTM1, PGPEP1, PREPL, PRSS27, PRSS8, PSMB10, PSMC6, PSMD1, PSMD2, PSMD4, PSMD5, PSMD9, RCHY1, RFFL, RNF103, RNF123, RNF145, RNF19A, RNF20, RNF34, RNF5, RNF7, SAE1, SERPINB1, SQSTM1, TAF1D, TRIM13, TRIM32, TRIM37, TRIM72, UBA3, UBAC1, UBE2B, UBE2D4, UBE2E3, UBE2G1, UBE2H, UBE2W, UBE3C, UBFD1, UBQLN1, UBR5, UBXN2A, UBXN4, UCHL1, URM1, USP1, USP10, USP14, USP2, USP32, USP34, USP38, USP46, USP5, USP54, USP6, USP9X, WDFY3
Column: pone.0006518.s006.xls-Prot_Degradation-Unnamed_1

Genes (129): ACTN2, ACTR2, ANAPC1, ANK1, ANKFY1, ANKRD10, ANKRD22, ANKRD46, APBB2, APLP2, APPBP2, ARPC5L, ASB12, ASB15, CAPZA1, CD2AP, CEP350, CEP57, CETN2, CFL2, CHD1, CHD2, CKAP2, CLASP1, CORO1B, CRTAP, CSPP1, CSRP3, CTTN, DAAM2, DCLK1, DCTN1, DCTN4, DLG1, DMD, DMPK, DNAH17, DNAH8, DNAL1, DNM1L, DTNA, DYNC1H1, DYNLL1, DYNLRB1, DYNLT1, EMCN, EZR, FHOD3, FNBP4, FRAS1, GPHN, HOOK2, ILK, ITGB1BP1, KIF21A, KIF2A, KIF5A, KIFC2, KLC1, L1CAM, LCP1, LDB3, LIMA1, MACF1, MAD2L1BP, MAP1LC3A, MAP1LC3B, MAST2, MAST4, MTSS1, MYH14, MYH2, MYH7, MYH7B, MYL3, MYO16, MYO1C, MYO7A, MYOM1, MYOM2, MYOM3, MYOT, MYOZ3, MYPN, NAV1, NCAPH2, NEDD1, NES, NMRK2, NUMBL, OBSL1, OIP5, PARVB, PCM1, PDE4DIP, PPP1R12B, PPP1R16A, RDX, SGCA, SHROOM1, SMPX, SNTA1, SORBS1, SPIRE1, SPTBN1, SSH2, SWAP70, SYNE1, SYNPO, SYNPO2, TCAP, TJAP1, TJP1, TJP2, TMOD1, TNNI2, TNNT1, TNXB, TPM1, TPM2, TPM3, TRIM3, TRIOBP, TTLL5, TUBA4A, TUBG1, TWF2, UNC50, VCL
Column: pone.0006518.s006.xls-CytoSkel-Unnamed_1

Genes (23): ADAMTS8, CERT1, CHAD, COL4A3, COL4A4, COL9A1, COLQ, ENDOD1, FNDC3A, FNDC3B, FNDC5, FSD1L, HS3ST5, KRT31, KRT83, KRT85, KRTAP4-7, LAMC1, MBP, MFAP4, MFAP5, PLGLB2, TCHP
Column: pone.0006518.s006.xls-ECM-Unnamed_1

Genes (31): BAG1, CWC27, DNAJA1, DNAJA3, DNAJA4, DNAJB12, DNAJB14, DNAJB5, DNAJC16, DNAJC21, DNAJC25, FKBP3, HSBP1, HSF1, HSP90B1, HSPA2, HSPA5, HSPA8, HSPA9, HSPB3, HSPB6, HSPB7, HSPB8, HSPD1, HSPE1, PAFAH1B1, PPIA, PPIC, PPID, PPIG, PPIL6
Column: pone.0006518.s006.xls-Chaperone-Unnamed_1

Genes (31): AGPAT2, AGPAT3, AKAP9, AP1S2, AP2B1, AP3S2, AP4M1, ASAP1, ATP2C1, B4GALNT3, CHST6, COG4, DOP1B, DUSP26, FURIN, GLG1, GOLGA2, GOLGA8B, GOLGB1, GOLPH3, LPCAT4, MAN2A1, OPTN, RBFOX1, SERINC1, SERINC3, SLC35A1, ST3GAL1, ST3GAL3, ST3GAL5, TGOLN2
Column: pone.0006518.s006.xls-Golgi-Unnamed_1

Genes (23): ABCA5, AP3M1, ARL1, ARL5A, ATP6AP2, ATP6V0D1, ATP6V0D2, ATP6V1B2, BLOC1S1, CLCN3, CTNS, DNASE2, DTNBP1, HEXA, HEXB, HYAL1, IDS, KDELR2, LAMP2, LAPTM4B, LYST, PEX2, PXMP2
Column: pone.0006518.s006.xls-Lyso-Unnamed_1

Genes (28): ALG9, ANO5, ATP2A3, BCAP29, CANX, CHERP, DNASE1L1, DRC8, EDEM1, EDEM3, EXTL1, GBA2, HHATL, INSIG2, MCFD2, ORMDL1, P4HA1, PIGG, PLN, RTN3, RTN4, RYR1, RYR3, SEC63, SLC39A6, SLMAP, STS, TRDN
Column: pone.0006518.s006.xls-ER-Unnamed_1

Genes (45): ADI1, ADSS1, AMD1, DPH5, FASN, GADL1, GALNT7, GAMT, GMPR, GPT2, GYG1, GYS1, HMBS, HPRT1, HS6ST2, HSD17B3, IDI1, LPIN1, LSS, MAT2A, MPST, MTHFD2L, MTRR, NANS, NMNAT1, NMNAT3, NNT, PADI2, PAM, PCBD2, PCYT2, PGD, PLIN2, PTGDS, SEPHS2, SGMS1, SGMS2, SRM, THNSL1, THRSP, UAP1, UGCG, UGP2, UROD, UXS1
Column: pone.0006518.s006.xls-BioSynth-Unnamed_1

Genes (7): CASQ2, FTH1, FTL, MT1F, MT1X, MT2A, S100A13
Column: pone.0006518.s006.xls-Metalo-Unnamed_1

Genes (14): AQP1, AQP4, ATP1B1, BEST3, CACNA2D3, CLCN7, CNGA1, KCNC4, KCNN3, KCNQ5, KCNV2, KCTD12, KCTD5, KCTD9
Column: pone.0006518.s006.xls-Channel-Unnamed_1

Genes (45): ABCA1, ABCA2, ABCA6, ABCA8, ABCB10, ABCB4, ABCB5, ABCC4, ANKH, ATP2A2, ATP2B1, ATP2B2, CUTC, ORAI1, SCN2B, SCN3B, SCN4B, SHISA2, SLC16A1, SLC16A10, SLC16A3, SLC1A4, SLC20A2, SLC24A3, SLC26A1, SLC26A9, SLC28A1, SLC29A1, SLC2A5, SLC30A6, SLC38A3, SLC38A4, SLC38A6, SLC44A2, SLC45A3, SLC47A1, SLC5A3, SLC6A8, SLC7A4, SLC7A6, TFRC, TM6SF1, TMCO2, TMEM120A, TMEM52
Column: pone.0006518.s006.xls-Transporters-Unnamed_1

Genes (42): AMOTL1, AMOTL2, ANGPTL2, ANOS1, B2M, C1S, CFH, CSF2, CST3, CXCL14, ECSCR, EGF, F7, FGF9, FST, GHITM, HBEGF, IDE, IGF2R, LBP, MIF, MSTN, NOG, NTF4, NUDT6, OBP2A, OSM, PLA2G12A, PLG, PSAP, SCGB1D2, SCGB3A1, SCGB3A2, SEMA3C, SEMA3F, SPARC, TGFB3, THBD, VEGFA, VEGFB, VEGFD, WDFY1
Column: pone.0006518.s006.xls-Secr_Fact-Unnamed_1

Genes (58): ALPK1, ANKRD27, AP2B1, APOD, APOE, APOO, APOOL, CAV1, CAV2, CAV3, ELMO2, EPS15, FLOT1, GABARAPL2, GAS6, IFNL1, IL12B, MKKS, NCSTN, PACS2, PALMD, RAB10, RAB11A, RAB11FIP3, RAB12, RAB22A, RAB23, RAB2A, RAB3IP, RAB40B, RAB7A, RABGAP1L, RANBP2, RAP1B, RBCK1, REEP3, RILP, RIN2, SAR1B, SEC22B, SGSM2, SNAP23, SNX9, STAB1, STAB2, STX16, STX4, SYNJ2BP, TOM1, TRAK1, UBASH3B, VPS13B, VPS29, VPS36, VPS45, VPS72, VTI1B, YKT6
Column: pone.0006518.s006.xls-Ves_Traff-Unnamed_1

Genes (480): ABHD16A, ADM, ADPRM, AHCYL1, AIG1, AIMP2, AK8, ALKBH7, ANGEL2, ANKRD11, ANKRD12, ANKRD30A, ANKRD36B, ANKRD9, AOPEP, AP5M1, APMAP, ARK2N, ARMC9, ARPP21, ARRDC2, ASB10, ATAD1, ATOSA, ATP11B, ATP5MJ, ATP9B, ATRAID, BBLN, BBS2, BCL7B, BEND7, BOLA3, BPNT2, BRD7, BTBD3, BTBD6, BTBD7, BTF3L4, C19orf47, C1QTNF3, C1orf122, C1orf198, C5orf22, C6orf136, C6orf62, C6orf89, C8orf58, C9orf72, CCDC116, CCDC124, CCDC6, CCDC69, CCDC78, CDADC1, CDC50A, CDK13, CDR2, CENPV, CEP112, CEP126, CEP85L, CFAP251, CFAP68, CFAP70, CGAS, CHCHD1, CHCHD10, CHRDL2, CHTOP, CIAO2A, CIB2, CLDND1, CMC2, CNOT11, COA1, COA6, COA7, COMMD7, COPS7B, COX14, CPEB4, CRAMP1, CYRIA, CYSTM1, DBNDD1, DBNL, DCAF16, DCAF5, DDX27, DDX50, DENND2C, DENND4B, DEPP1, DEPTOR, DESI2, DEXI, DGLUCY, DIP2C, DMAC1, DMRT2, DPPA4, DPY19L1, DUSP3, ECPAS, ECSIT, EMC4, ENDOD1, ENY2, EOLA1, EOLA2, EPS8L2, ERI2, ERMP1, EVA1B, FAM13B, FAM161B, FAM162A, FAM53C, FAM76B, FAM78A, FARP1, FCHO2, FHIP2A, FHL3, FITM2, FMC1, FOXS1, FRMD3, FRY, FRYL, FUNDC2, FUZ, GARRE1, GATD3, GCFC2, GDAP1, GGCT, GIMAP1, GLOD4, GPALPP1, GPATCH8, GPNMB, GPR137, GTF2IRD2, GTPBP6, GTPBP8, GUCD1, GXYLT2, HAX1, HCFC1R1, HDHD2, HDHD5, HERC4, HERPUD2, HIKESHI, HOMER3, HSDL2, HYCC1, IFT122, IFT20, IFT43, IMPACT, INPP4B, IRX3, ITM2B, JMJD4, JPT1, JTB, KBTBD12, KHDC4, KIAA1143, KIAA1191, KIAA2013, KIDINS220, KLHDC2, KLHL12, KLHL21, KLHL29, KLHL31, KLHL34, KLHL40, KLHL7, KLHL8, LACTB2, LAMTOR5, LDAF1, LDB2, LETMD1, LGALS3, LGALSL, LIMK2, LMCD1, LRATD2, LRCH3, LRIG1, LRIT1, LRRC2, LRRC20, LRRC41, LRRC75B, LSM12, LSMEM2, LTAP1, LYRM1, LYRM7, MACIR, MACROD1, MAGIX, MALSU1, MAP3K15, MAP6D1, MAP7D3, MCRIP2, MCUR1, MEAF6, MFF, MICOS10, MICOS13, MIEF1, MIMS1, MIMS2, MLEC, MN1, MPC1, MPHOSPH8, MPP7, MPPE1, MTARC2, MTFR1L, MTFR2, MTURN, MUL1, MYORG, N4BP2L1, NAA15, NAPEPLD, NBPF10, NBPF11, NDUFAF4, NDUFAF5, NDUFAF6, NDUFAF7, NENF, NIF3L1, NIPSNAP3B, NKAPL, NOAZFP, NOP16, NR3C2, NREP, NSF, NSMCE4A, NT5DC3, NTMT1, NTPCR, NUDT17, NUSAP1, OAF, ODR4, OGFOD1, OLFML3, OSBPL6, OSBPL8, OSER1, OTUD4, PBDC1, PCGF1, PCNX1, PDZD11, PERM1, PGAP3, PHF11, PHF13, PHF14, PHF19, PHF20, PHF20L1, PHF3, PJA2, PJVK, PLIN5, PLPP7, PNISR, PNMA1, PPP1R3E, PPP1R9A, PPP4R4, PRADC1, PRNP, PRPSAP1, PRR12, PRRC1, PRRC2C, PRUNE1, PRUNE2, PRXL2A, PSMG2, PSTPIP2, PTCD3, PWWP2B, R3HDM1, R3HDM2, RAB5IF, RABEP2, REEP5, RELCH, RETREG2, RHBDL2, RHOBTB3, RIC8A, RIMKLB, RIOK1, RNF10, RNF115, RNF150, RNF157, RNF207, RNLS, RPP25L, RRP36, RSBN1, RSRC2, RTL8C, RUFY3, RWDD1, RWDD2B, SAMD10, SAMD14, SAYSD1, SCAPER, SDHAF4, SEC16B, SEMA4D, SFT2D1, SH3RF3, SHMT2, SIDT2, SIGIRR, SIMC1, SKIC3, SLC18B1, SLFN5, SLIRP, SLX4, SMCO1, SMCO4, SMDT1, SMTNL1, SNRNP25, SPAG9, SPATA6L, SPIN3, SPSB3, SPTSSA, SPX, SRL, SSBP2, STIMATE, STRIP2, SYCP1, SYNGR2, SYNJ2, SYTL2, TAPT1, TATDN3, TBC1D12, TBC1D23, TBC1D8, TBX10, TDRD12, TEFM, TEX2, TEX30, THUMPD1, THUMPD3, TIMM21, TIMMDC1, TLCD4, TLE2, TM7SF3, TM9SF1, TMEM106B, TMEM108, TMEM11, TMEM119, TMEM126A, TMEM140, TMEM141, TMEM143, TMEM161B, TMEM182, TMEM242, TMEM259, TMEM38A, TMEM50A, TMEM64, TMEM74, TMEM87A, TMIE, TMT1A, TMT1B, TMTC1, TMTC4, TPRKB, TRAPPC9, TRMT112, TSEN15, TSPYL4, TTC14, TTC17, TTC3, TTC5, TULP4, UACA, UBR4, UCKL1, UNC45B, UPK3A, UQCC1, VCF2, VCP, VEPH1, WASHC4, WDR1, WDR12, WDR26, WDR37, WDR48, WDR59, WDR5B, WDR6, WDR62, WDR70, WDR72, WDR83OS, WIPI1, YBEY, YPEL1, YPEL2, YPEL5, ZBTB20, ZC3H11A, ZC3H12C, ZC3H14, ZC3H4, ZCCHC3, ZCCHC9, ZDHHC21, ZDHHC5, ZFAND2B, ZFAND5, ZFC3H1, ZFP36L1, ZFP37, ZMAT1, ZNF106, ZNF140, ZNF207, ZNF225, ZNF275, ZNF277, ZNF292, ZNF318, ZNF396, ZNF410, ZNF511, ZNF629, ZNF641, ZNF655, ZNF672, ZNF688, ZNF768, ZNF808, ZNF84, ZRANB2, ZSCAN26, ZSWIM8, ZYG11B, ZZEF1
Column: pone.0006518.s006.xls-Unkown-Unnamed_1

Paper: PMC2716517
